Paper: PMC9436320
Source: Rummagene, which extracts columns of genes from supplementary tables. Genes are given as human symbols even where the study used another organism, and not in the table's order.

Column: pnas.2202764119.sd10.xlsx-Dataset_S10-Unnamed_8
Genes (20): ADCYAP1R1, CCDC136, CCDC141, CDH13, COL4A2, DAPK3, ELMOD2, FBXL20, FGF18, MAB21L3, NDST4, NKAIN3, NOP9, RBFOX2, ROBO2, SEMA6D, SPATS1, SPMIP11, UROC1, ZNF385D
